Paper: PMC10691104
Source: Rummagene, which extracts columns of genes from supplementary tables. Genes are given as human symbols even where the study used another organism, and not in the table's order.

Column: Table1.xlsx-Table_S4-Unnamed_10
Caption: Click here for additional data file
Genes (5): TJP2, NPR2, ZNF492, MUC4, CCL25

Column: Table1.xlsx-Table_S5-Unnamed_14
Caption: Click here for additional data file
Genes (41): ADARB2, TEAD1, RNF130, BEST3, RBFOX3, SPDEF, MUC4, C9orf85, GFPT2, SLC17A3, SEC14L1, SACS, RIMKLB, EML1, STK10, PRKCE, ITPR2, EIF3A, IDUA, RNF220, RPS6KA2, MYMK, DIPK1C, ZFYVE28, ARHGEF38, MLC1, SPATC1, POLR2F, CDC42SE2, NTRK2, NOD2, ZNF618, KIF17, TMEM150B, CDH11, COL27A1, GSE1, STK3, ARHGAP39, MYLK, DOCK9

Column: Table1.xlsx-Table_S6-The_summary_table_of_established-linkage_between_Crohn_s_disease_genes
Caption: Click here for additional data file
Genes (5): CARD9, IRGM, TYK2, MUC2, NOD2
